Paper: PMC8099703
Gene lists read by software from the paper's tables and supplementary files (Rummagene). Names were converted to human gene symbols, whatever the organism studied; row order is not kept.

Column: 42770_2021_497_MOESM3_ESM.xlsx-SARS2-associated_host_protein-Name
Caption: in this study: a set of host proteins associated with SARS-CoV encompassing 64 proteins [**1**]  (XLSX 21 kb)
Genes (332): AAR2, AASS, AATF, ABCC1, ACAD9, ACADM, ACSL3, ADAM9, ADAMTS1, AGPS, AKAP8, AKAP8L, AKAP9, ALG11, ALG5, ALG8, ANO6, AP2A2, AP2M1, AP3B1, ARF6, ARL6IP6, ATE1, ATP13A3, ATP1B1, ATP5MG, ATP6AP1, ATP6V1A, BAG5, BCKDK, BCS1L, BRD2, BRD4, BZW2, C1orf50, CCDC86, CDK5RAP2, CENPF, CEP112, CEP135, CEP250, CEP350, CEP43, CEP68, CHMP2A, CHPF, CHPF2, CISD3, CIT, CLCC1, CLIP4, CNTRL, COL6A1, COLGALT1, COMT, COQ8B, CRTC3, CSDE1, CSNK2A2, CSNK2B, CUL2, CWC27, CYB5B, CYB5R3, DCAF7, DCAKD, DCTPP1, DDX10, DDX21, DNAJC11, DNAJC19, DNMT1, DPH5, DPY19L1, ECSIT, EDEM3, EIF4E2, EIF4H, ELOB, ELOC, EMC1, ERC1, ERGIC1, ERLEC1, ERMP1, ERO1B, ERP44, ETFA, EXOSC2, EXOSC3, EXOSC5, EXOSC8, F2RL1, FAM162A, FAM8A1, FAR2, FASTKD5, FBLN5, FBN1, FBN2, FBXL12, FKBP10, FKBP15, FKBP7, FOXRED2, FYCO1, G3BP1, G3BP2, GCC1, GCC2, GDF15, GFER, GGCX, GGH, GHITM, GIGYF2, GLA, GNB1, GNG5, GOLGA2, GOLGA3, GOLGA7, GOLGB1, GORASP1, GPAA1, GPX1, GRIPAP1, GRPEL1, GTF2F2, HDAC2, HEATR3, HECTD1, HMOX1, HOOK1, HS2ST1, HS6ST2, HSBP1, HYOU1, IDE, IL17RA, IMPDH2, INHBE, INTS4, ITGB1, JAKMIP1, LARP1, LARP4B, LARP7, LMAN2, LOX, MAP7D1, MARK1, MARK2, MARK3, MAT2B, MDN1, MEPCE, MFGE8, MIB1, MIPOL1, MOGS, MOV10, MPHOSPH10, MRPS2, MRPS25, MRPS27, MRPS5, MTARC1, MTCH1, MYCBP2, NARS2, NAT14, NDFIP2, NDUFAF1, NDUFAF2, NDUFB9, NEK9, NEU1, NGDN, NGLY1, NHERF1, NIN, NINL, NLRX1, NOL10, NPC2, NPTX1, NSD2, NUP210, NUP214, NUP54, NUP58, NUP62, NUP88, NUP98, NUTF2, OS9, PABPC1, PABPC4, PCNT, PCSK6, PDE4DIP, PDZD11, PIGO, PIGS, PITRM1, PKP2, PLAT, PLD3, PLEKHA5, PLEKHF2, PLOD2, PMPCA, PMPCB, POFUT1, POGLUT2, POGLUT3, POLA1, POLA2, POR, PPIL3, PPT1, PRIM1, PRIM2, PRKACA, PRKAR2A, PRKAR2B, PRRC2B, PSMD8, PTBP2, PTGES2, PUSL1, PVR, QSOX2, RAB10, RAB14, RAB18, RAB1A, RAB2A, RAB5C, RAB7A, RAB8A, RAE1, RALA, RAP1GDS1, RBM28, RBM41, RBX1, RDX, REEP5, REEP6, RETREG3, RHOA, RIPK1, RNF41, RPL36, RRP9, RTN4, SAAL1, SBNO1, SCAP, SCARB1, SCCPDH, SDF2, SELENOS, SEPSECS, SIGMAR1, SIL1, SIRT5, SLC25A21, SLC27A2, SLC30A6, SLC30A7, SLC30A9, SLC44A2, SLU7, SMOC1, SNIP1, SPART, SRP19, SRP54, SRP72, STC2, STOM, STOML2, SUN2, TAPT1, TARS2, TBCA, TBK1, TBKBP1, TCF12, THTPA, TIMM10, TIMM10B, TIMM29, TIMM8B, TIMM9, TLE1, TLE3, TLE5, TM2D3, TMED5, TMEM39B, TMEM97, TOMM70, TOR1A, TOR1AIP1, TRIM59, TRMT1, TSLIG3A, TUBGCP2, TUBGCP3, TYSND1, UBAP2, UBAP2L, UBXN8, UGGT2, UPF1, USP13, USP54, VPS11, VPS39, WASHC4, WFS1, YIF1A, ZC3H18, ZC3H7A, ZDHHC5, ZNF318, ZNF503, ZYG11B

Column: 42770_2021_497_MOESM3_ESM.xlsx-SARS-associated_host_protein-Ensembl_version
Caption: in this study: a set of host proteins associated with SARS-CoV encompassing 64 proteins [**1**]  (XLSX 21 kb)
Genes (61): ABHD17A, ACE2, ATF5, ATP6V1G1, BAG6, BCL2, BCL2A1, BCL2L1, BCL2L2, BTF3, CAMLG, CAV1, CD209, CHEK2, CHMP2B, CLEC4G, CLEC4M, DCTN2, DDAH2, DDX5, EEF1A1, EIF3F, FGL2, FKBP1A, HGS, HNRNPA1, IFTAP, IKBKB, IRF3, JUN, KPNA2, LAS1L, MACROH2A2, MARK3, MCL1, MIF4GD, MKRN2, MKRN3, NDUFA10, NOMO3, PFDN5, PHB1, PPIA, PPIG, PPIH, PPP1CA, RCAN3, RPS20, RYBP, SERPING1, SFTPD, SGTA, SNAP47, SPECC1, STAT3, TERF1, TPSAB1, UBE2I, VKORC1, XPO1, ZCRB1

Column: 42770_2021_497_MOESM3_ESM.xlsx-SARS-associated_host_protein-Name
Caption: in this study: a set of host proteins associated with SARS-CoV encompassing 64 proteins [**1**]  (XLSX 21 kb)
Genes (60): ABHD17A, ACE2, ATF5, ATP6V1G1, BAG6, BCL2, BCL2A1, BTF3, CAMLG, CAV1, CD209, CHEK2, CHMP2B, CLEC4G, CLEC4M, DCTN2, DDAH2, DDX5, EEF1A1, EIF3F, FGL2, FKBP1A, HGS, HNRNPA1, IFTAP, IKBKB, IRF3, JUN, KPNA2, LAS1L, MACROH2A2, MARK3, MCL1, MIF4GD, MKRN2, MKRN3, MT-ND4L, NDUFA10, NOMO3, PFDN5, PHB1, PPIA, PPIG, PPIH, PPP1CA, PSMA2, RCAN3, RPS20, RYBP, SERPING1, SFTPD, SGTA, SNAP47, SPECC1, STAT3, TERF1, UBE2I, VKORC1, XPO1, ZCRB1
